Paper: PMC10908167
Source: Rummagene, which extracts columns of genes from supplementary tables. Genes are given as human symbols even where the study used another organism, and not in the table's order.

Column: 13071_2024_6205_MOESM1_ESM.xlsx-TableS6-Unnamed_4
Genes (107): FXR2, PELP1, ASGR2, NLRP1, RNF227, SPEM1, TRAPPC1, NEURL4, GUCY2D, SLC25A11, CFAP210, ALOX12B, MED11, EFNB3, KLHL41, WRAP53, ABCB11, PSMB6, FGF11, KCTD11, GPS2, KCNAB3, MPDU1, RABEP1, SLC35G6, GP1BA, TMEM95, CLDN7, FASTKD1, SENP3, SPEM2, ARRB2, DLG4, METTL5, ALOX12, TMEM88, STK39, PFN1, TMEM256, SPAG7, KIF1C, NOSTRIN, SLC16A11, PLSCR3, ALOXE3, DERL2, SAT2, UBR3, TMEM102, YBX2, TNK1, CERS6, PHOSPHO2, INCA1, NAA38, PPIG, KDM6B, ZBTB4, MIS12, ENO3, ZFP3, SSB, TM4SF5, SPC25, DHX33, ACADVL, CXCL16, RNASEK, HES7, GLTPD2, NLGN2, RNF167, DVL2, TP53, PHF23, CNTROB, ALOX15, G6PC2, CHRNE, ZMYND15, SOX15, DHRS9, EIF5A, LRP2, SPEM3, POLR2A, PLD2, VMO1, MINK1, WSCD1, CHD3, ATP1B2, SHBG, CTDNEP1, BCL6B, CD68, BBS5, TNFSF13, RPAIN, SLC2A4, ACAP1, EIF4A1, CHRNB1, CAMTA2, ELP5, NUP88, DNAH2

Column: 13071_2024_6205_MOESM1_ESM.xlsx-TableS16-Unnamed_2
Genes (133): SLC7A8, MINAR2, GIPR, NEURL3, RAB7B, MME, ITIH4, GSTA1, TCN1, SEMA6A, NUGGC, SEMA3E, INSRR, CLIC6, WIPF3, KNG1, IRX5, SCN9A, FRAS1, ZBTB16, PTGER3, PKHD1, ENPP3, HABP2, SCTR, TMED6, LDB3, TEX15, SLC9A3, APOA1, PYROXD2, VEPH1, EPOR, ERO1B, TNNI3, SCNN1B, TMT1A, GDA, MOXD1, SLC25A4, KCNK2, PPARGC1A, NRCAM, HDC, FAM20A, GPR119, FADS6, SSC4D, SSTR1, KCNJ16, PTPRU, SLC28A1, TMEM151A, GRK1, ENO4, RAB17, EPHX2, WNK4, SCN5A, HAPLN4, TMEM255B, FOXL3, SLITRK4, PKIA, CCKBR, AQP4, ATP4B, LYZ, KLF15, ANKRD1, CHI3L2, ABCC6, HRH2, SLC16A9, GPR158, ESRRB, SLC13A5, MBNL3, FGA, ZNF114, FRMD5, FGG, HTD2, B3GALNT1, GHRL, UPB1, MEGF11, DYNC1I1, FRZB, SMIM38, SLC5A8, IL20RA, MDGA1, MAMLD1, CA2, KLC3, GMPR, EIF5A2, ESRRG, CDH16, SOWAHD, SLC22A3, BMPR1B, LGALS2, PPP1R1A, ANKRD24, PKLR, IRX3, RND2, NAPSA, ETNPPL, F10, MBOAT4, COL28A1, PROM1, CLEC2L, IGSF9B, ZCCHC18, SLC26A7, ACACB, TRPM3, CA9, ATP4A, PALM3, A4GALT, KCNE2, SNX22, SNTA1, THNSL2, RNF152, SIM2, ALDH1L2, SERPINA5
